Paper: PMC9723954
Gene lists read by software from the paper's tables and supplementary files (Rummagene). Names were converted to human gene symbols, whatever the organism studied; row order is not kept.

Column: jitc-2022-005651supp004.xlsx-Sheet1-Gene; jitc-2022-005651supp004.xlsx-Sheet1-Symbol
Genes (46): SET, TMEM248, BTF3, ARID2, RNF216, ZC3H11A, CTNNB1, MIX23, IL18BP, CTNND1, CILK1, MTPAP, KLHL17, PPP6R3, SLC19A1, FDPS, ZNF146, DCAF17, B4GALT4, ANXA7, ARHGAP5, NEDD1, RIPOR1, PREPL, TTN, ATRAID, NRXN3, HSPA5, TMEM139, CHMP1A, METTL9, TOR1AIP2, SLC39A7, PLS1, SCP2, SCAF4, GABARAP, STAT6, ADNP, MPHOSPH9, NET1, TMEM45B, ZFYVE26, EVI5, PCGF5, ARHGAP12

Column: jitc-2022-005651.nxml--Gene
Caption: All peptides inducing a strong Tc response validated by IFNγ secretion in this screening (**table 2**)  Immunogenic cryptic peptidesATRAIDGS1-251I9.4TRIM31UHRF1RP11-624L4.1ZFYVE26METTL9ARHGAP12SETBTF3PLS1ZNF146CTNND1WARSPRDM4CTNNB1ARHGAP5
Genes (14): ARHGAP12, CTNNB1, WARS1, METTL9, BTF3, ARHGAP5, ZFYVE26, CTNND1, TRIM31, SET, ATRAID, PRDM4, PLS1, ZNF146

Column: jitc-2022-005651.nxml--Symbol
Genes (15): ARHGAP5, UHRF1, METTL9, ZFYVE26, BTF3, ATRAID, SET, ZNF146, PLS1, TRIM31, CTNND1, WARS1, PRDM4, ARHGAP12, CTNNB1

Column: jitc-2022-005651supp003.xlsx-Sheet1-Gene
Genes (86): ARHGAP12, TRIM31, CILK1, NR1I3, PRR15, ZFYVE26, DMAC1, MTFR1, ANXA7, WDR43, TTN, ZC3H11A, SCAF4, ADORA2B, ATRAID, STAT6, RPL32, METTL9, DNMBP, FNDC3B, SLC19A1, ATF5, RIPOR1, TMEM45B, EVI5, MPHOSPH9, ITGB6, MYO15B, CTNND1, PPP6R3, PCGF5, SET, POMP, QSER1, SLC39A7, ADNP, MTPAP, KLHL17, SMOC2, CTNNB1, TICAM1, HSPA5, CEP57L1, MIX23, ARID2, MAP2K6, C3orf85, PLS1, GLI2, FBXO42, PRDM4, CALB1, TPST2, RNF216, DCAF17, ZNF146, NET1, MRPL55, IQGAP1, CEP250, SLC20A2, CHCHD10, NEDD1, FBXO9, ARHGAP5, POLA2, TMEM248, CHMP1A, DESI1, NRXN3, TRIM2, B4GALT4, CTDSPL2, WARS1, TMEM139, IL18BP, INSIG2, RAC1, TRIT1, PREPL, BTF3, TOR1AIP2, ZDHHC5, SCP2, LRATD1, FDPS

Column: jitc-2022-005651supp003.xlsx-Sheet1-Symbol
Genes (87): FBXO9, MTPAP, ARHGAP12, CTDSPL2, CTNNB1, SMOC2, CHCHD10, ZFYVE26, MTFR1, POMP, TMEM45B, PRDM4, SLC19A1, ARHGAP5, WDR43, RIPOR1, POLA2, SLC20A2, MAP2K6, TMEM248, DNMBP, NEDD1, DMAC1, RPL32, PCGF5, UHRF1, TRIM31, ZNF146, STAT6, TICAM1, TOR1AIP2, FDPS, B4GALT4, PPP6R3, TMEM139, ZC3H11A, LRATD1, IL18BP, IQGAP1, SLC39A7, ZDHHC5, ATF5, GLI2, MPHOSPH9, METTL9, DHRS11, QSER1, MYO15B, NR1I3, CILK1, TRIM2, ADNP, ADORA2B, TRIT1, PRR15, EVI5, SCP2, SCAF4, CEP57L1, FNDC3B, SET, PLS1, FBXO42, HSPA5, RAC1, WARS1, MIX23, KLHL17, RNF216, CHMP1A, TPST2, NRXN3, PREPL, ITGB6, ARID2, DCAF17, BTF3, DESI1, MRPL55, CALB1, CTNND1, TTN, CEP250, ATRAID, ANXA7, INSIG2, NET1
